Paper: PMC13576905
Gene lists read by software from the paper's tables and supplementary files (Rummagene). Names were converted to human gene symbols, whatever the organism studied; row order is not kept.

Column: v1.xml-Table_2-Nearest_gene
Genes (5): TCF7L2 STRA6 CTBP2 KLHDC7B ARHGEF28

Column: HUMU-2026-5099141-s001.xlsx-Title-Tables
Genes (14): RPS5 RPS15 RPS19 RPS18 RPS17 RPS23 RPS21 RPS26 RPS24 RPS25 PSMD1 RPS16 RPS13 RPS20

Column: HUMU-2026-5099141-s001.xlsx-Table_S19-Unnamed_6
Genes (5): TCF7L2 UTP15 ANKRA2 CHKB ARHGEF28

Column: HUMU-2026-5099141-s001.xlsx-Table_S21-Unnamed_1; HUMU-2026-5099141-s001.xlsx-Table_S21-Unnamed_3
Genes (62): MAPK12 SHANK3 NHLRC2 LMF2 CTBP2 CIMAP1B TMEM171 EDRF1 ENC1 GPAM ZRANB1 OAT CHKB CPT1B NCAPH2 PLXNB2 MLC1 DHX32 RABL2B ARSA ABRAXAS2 CRELD2 PPP6R2 FANK1 UROS MAPK8IP2 DENND6B BCCIP ALG12 ADM2 LHPP TUBGCP6 SBF1 BRD1 SELENOO BTF3 MAPK11 TNPO1 ACSL5 DCLRE1A FCHO2 KLHDC7B PANX2 ZDHHC6 VTI1A UTP15 HDAC10 HEXB NSA2 MOV10L1 ANKRA2 TRABD ZBED4 MIOX ARHGEF28 GFM2 TYMP TCF7L2 FAM53B CASP7 EEF1AKMT2 PIM3

Column: HUMU-2026-5099141-s001.xlsx-Table_S21-Unnamed_21
Genes (61): PPP6R2 UROS TMEM171 MIOX MAPK11 PANX2 NHLRC2 SCO2 GPAM CASP7 ANKRA2 HEXB TRABD ARHGEF28 ALG12 TYMP ZRANB1 MAPK8IP2 ZDHHC6 UTP15 HDAC10 TCF7L2 FANK1 ABRAXAS2 CIMAP1B LMF2 BCCIP PLXNB2 KLHDC7B CPT1B ADM2 NCAPH2 FAM53B ARSA LHPP CRELD2 DHX32 BTF3 ZBED4 NSA2 EDRF1 CTBP2 RABL2B ACSL5 DENND6B OAT DCLRE1A TNPO1 TUBGCP6 CHKB MAPK12 GFM2 VTI1A FCHO2 ENC1 PIM3 EEF1AKMT2 SBF1 BRD1 MOV10L1 MLC1

Column: HUMU-2026-5099141-s001.xlsx-Table_S22-Unnamed_7
Genes (95): OTOP3 ARL17B NSF POU2F2 AZIN1 ZNF594 ADCK5 ARHGEF28 SSH3 PLEKHA7 MAP2K5 SYNJ2 PROSER1 UTP15 IGF2BP2 NATD1 IRS2 TMEM213 GRM5 RHOD CCDC68 CTSF CAPN11 MRPL11 YTHDC2 RBM4B LTBP1 CTBP2 FOXP4 CCS CRIP3 SALL1 COL24A1 NCR3 BUD23 TMEM201 SLC22A7 C15orf61 DPP3 ERGIC2 PLEKHM1 FARP1 ARHGAP27 FBXL17 SPTBN1 SPPL2C RBM14 RBM4 ISLR FGF19 RGS12 KANSL1 DEDD2 OR8G5 CORO7 CYP1A2 AGO2 SLC25A33 CCDC33 PHF2 STX1A TULP3 VASN MAPT TYR MSANTD1 ADAMTS15 LMO7 TUBA1A CORO7-PAM16 CSK PELI3 STRA6 IQCH STH CREB1 CPSF1 FGA SLC68A1 TUB ANKRD28 TCF7L2 RAD18 WDR7 ANKRA2 SOBP SLC52A1 ELFN1 RBM14-RBM4 NHLRC3 CRHR1 DNAJC30 GPR107 CDKAL1 HLA-DQA1

Column: HUMU-2026-5099141-s001.xlsx-Table_S23-Table_S23_Gene_association_results_from_CPASSOC_using_MAGMA_top_100
Genes (92): CDKAL1 EIF2B4 IDE CRIP3 JAZF1 GPSM1 C12orf43 KIF11 HMGA2 FTO IFT172 CTRB2 INSR CISD2 PMPCB FNDC4 UBE3C WFS1 MACF1 CLIC1 NCR3LG1 SPTBN1 PSMB8 COBLL1 CDC123 FAF1 PABPC4 ACSL1 ANKFY1 KLHL42 HLA-DQB1 ATP5MC1 IGF2BP1 BPTF APOC1 PRRT1 ADCY5 ARHGEF28 UBE2Z RREB1 NOTCH2 PPM1G ANK1 LMO7 MSRA IGF2BP2 SLC9B1 SLC9B2 TCF7L2 XKR6 UBE2G1 RSPH6A HLA-DQA1 ARAP1 KCNQ1 PEAK1 SPPL3 PRC1 SSR1 ZFP36L2 TAP2 VTI1A UBE2D3 ARPIN GCKR MTNR1B HNF4A CMIP SLC44A4 THADA RMC1 BTAF1 TNXB NKX6-3 NRBP1 NPC1 ST6GAL1 APOE AP3S2 UBE2E2 ZZEF1 ORAI2 TSBP1 TSPAN8 GCK OASL SNX17 HNF1A KCNJ11 RARB STARD10 CYP21A2

Column: HUMU-2026-5099141-s001.xlsx-Table_S23-Unnamed_9
Genes (94): PSMB8 WFS1 JAZF1 ARAP1 INSR ZFP36L2 HNF4A IDE XKR6 GCKR CDKAL1 FNDC4 COBLL1 RARB ACSL1 RREB1 SLC44A4 HNF1A TAP2 CTRB2 PABPC4 SPPL3 ADCY5 TSPAN8 APOC1 CMIP CISD2 UBE2G1 MTNR1B CDC123 STARD10 PPM1G TCF7L2 CRIP3 IGF2BP2 SNX17 PRC1 KCNJ11 SSR1 UBE3C NKX6-3 AP3S2 NPC1 UBE2Z NOL12 OASL FAF1 TNXB GCK FTO APOE BPTF VTI1A NCR3LG1 CYP21A2 KCNQ1 PMPCB RFLNA IFT172 ORAI2 ZZEF1 RSPH6A HMGA2 ATP5MC1 GPSM1 NRBP1 UBE2D3 ST6GAL1 IGF2BP1 PRRT1 CLIC1 ANKFY1 EIF2B4 MACF1 SLC9B2 ANK1 PEAK1 KIF11 SLC9B1 ARHGEF28 HLA-DQA1 KLHL42 HLA-DQB1 NOTCH2 THADA MSRA ARPIN LMO7 C12orf43 RMC1 BTAF1 SPTBN1 UBE2E2 TSBP1
